Gene lists read by software from the paper's tables and supplementary files (Rummagene). Names were converted to human gene symbols, whatever the organism studied; row order is not kept.

Genes (14): ABCB1 AGTR1 AKT1 APP AR CYP17A1 CYP19A1 CYP3A4 ERBB2 ESR1 HDAC1 MAPK14 MAPK3 MTOR
Column: v1.xml-TABLE_3-Gene_name

Paper: PMC13740332
